Gene lists read by software from the paper's tables and supplementary files (Rummagene). Names were converted to human gene symbols, whatever the organism studied; row order is not kept.

Genes (44): RTN4 PTCHD3 CLSTN2 HTR1E FHIT MCTP2 PTPRQ OXR1 DYSF DOCK1 NEO1 ADH7 CNTNAP2 PLPPR1 SLIT2 ERC1 FAM219A HERPUD2 FSHR NLRP3 ZFAT RYR2 F7 SEC14L3 HACE1 NEDD1 SOX5 ADGRB3 IFNGR1 CBLB FSTL5 MTURN LPP AXIN1 LINGO2 CTNND2 SHROOM3 CUL3 SHISA9 SRARP CNTN5 ELFN1 TRIM3 HDHD5
Column: 40279_2026_2477_MOESM1_ESM.docx-2-Nearest_Gene

Paper: PMC13615007
